Paper: PMC11432174
Gene lists read by software from the paper's tables and supplementary files (Rummagene). Names were converted to human gene symbols, whatever the organism studied; row order is not kept.

Column: ijms-25-09974.nxml-Table_1-Gene_Symbol
Genes (68): GAGE1, ECT2, KIF5A, SGO1, OCIAD2, SPC24, FUT9, KIF11, PI15, HMGA2, FAM199X, GDA, CHEK1, HNF4G, PAX6, APOOL, LIN28B, RGS17, DSC3, CDCA3, RPL39L, TFR2, SYT7, RALGPS2, GYG2, HOXD13, SLC44A5, SULF1, GPX2, GBP6, CP, VWDE, PIMREG, DST, SNX31, PCSK1, ARHGAP11A, CREG2, HELLS, DEPDC1B, CENPF, ARTN, FCRL5, ATAD2, IRF6, H3C10, NCAPG, BAIAP2L1, COL3A1, SELENOI, CCN4, HJURP, DNAJC22, SERPINB5, CENPN, OPRK1, FGB, RAB3B, FAM111B, CCN6, SYT1, L2HGDH, GREM1, SIX4, ITGB8, TRIP13, FAM3C, TMEM182
